Paper: PMC12227274
Source: Rummagene, which extracts columns of genes from supplementary tables. Genes are given as human symbols even where the study used another organism, and not in the table's order.

Column: CUP-52-523-s001.pdf-0-ABL1
Genes (29): ABL2 ACVR1 ACVR1B AKT1 AKT2 AKT3 ALK ALOX12B ANKRD11 ANKRD26 APC AR ARAF ARFRP1 ARID1A ARID1B ARID2 ARID5B ASXL1 ASXL2 ATM ATR ATRX AURKA AURKB AXIN1 AXIN2 AXL B2M

Column: CUP-52-523-s001.pdf-0-BRD4
Genes (29): BRIP1 BTG1 BTK CALR CARD11 CASP8 CBFB CBL CCND1 CCND2 CCND3 CCNE1 CD274 CD276 CD74 CD79A CD79B CDC73 CDH1 CDK12 CDK4 CDK6 CDK8 CDKN1A CDKN1B CDKN2A CDKN2B CDKN2C EMSY

Column: CUP-52-523-s001.pdf-0-CUX1
Genes (29): CXCR4 CYLD DAXX DCUN1D1 DDR2 DDX41 DHX15 DICER1 DIS3 DNAJB1 DNMT1 DNMT3A DNMT3B DOT1L E2F3 EED EGFL7 EGFR EIF1AX EIF4A2 EIF4E EML4 EP300 EPCAM EPHA3 EPHA5 EPHA7 EPHB1 ERBB2

Column: CUP-52-523-s001.pdf-0-FAM175A
Genes (29): FANCA FANCC FANCD2 FANCE FANCF FANCG FANCI FANCL FAS FAT1 FBXW7 FGF1 FGF10 FGF14 FGF19 FGF2 FGF23 FGF3 FGF4 FGF5 FGF6 FGF7 FGF8 FGF9 FGFR1 FGFR2 FGFR3 FGFR4 TENT5C

Column: CUP-52-523-s001.pdf-0-GATA6
Genes (29): ADGRA2 GEN1 GID4 GLI1 GNA11 GNA13 GNAQ GNAS GPS2 GREM1 GRIN2A GRM3 GSK3B H1-2 H2BC5 H3-3A H3-3B H3-5 H3C1 H3C10 H3C11 H3C12 H3C2 H3C3 H3C4 H3C6 H3C7 H3C8 HGF

Column: CUP-52-523-s001.pdf-0-IGF1
Genes (29): IGF1R IGF2 IKBKE IKZF1 IL10 IL7R INHA INHBA INPP4A INPP4B INSR IRF2 IRF4 IRS1 IRS2 JAK1 JAK2 JAK3 JUN KAT6A KDM5A KDM5C KDM6A KDR KEAP1 KEL KIF5B KIT KLF4

Column: CUP-52-523-s001.pdf-0-MAP3K13
Genes (29): KMT2A MAP3K14 MAP3K4 MAPK1 MAPK3 MAX MCL1 MDC1 MDM2 MDM4 MED12 MEF2B MEN1 MET MGA MITF MLH1 MLLT3 MPL MRE11 MSH2 MSH3 MSH6 MST1 MST1R MTOR MUTYH MYB MYC

Column: CUP-52-523-s001.pdf-0-NOTCH4
Genes (29): NPM1 NRAS NRG1 NSD1 NTRK1 NTRK2 NTRK3 NUP93 NUTM1 PAK1 PAK3 PAK5 PALB2 PARP1 PAX3 PAX5 PAX7 PAX8 PBRM1 PDCD1 PDCD1LG2 PDGFRA PDGFRB PDK1 PDPK1 PGR PHF6 PHOX2B PRKN

Column: CUP-52-523-s001.pdf-0-POLE
Genes (29): PPARG PPM1D PPP2R1A PPP2R2A PPP6C PRDM1 PREX2 PRKAR1A PRKCI PRKDC PRSS8 PTCH1 PTEN PTPN11 PTPRD PTPRS PTPRT QKI RAB35 RAC1 RAD21 RAD50 RAD51 RAD51B RAD51C RAD51D RAD52 RAD54L RAF1

Column: CUP-52-523-s001.pdf-0-RPTOR
Genes (29): RUNX1 RUNX1T1 RYBP SDHA SDHAF2 SDHB SDHC SDHD SETBP1 SETD2 SF3B1 SH2B3 SH2D1A SHQ1 SLIT2 SLX4 SMAD2 SMAD3 SMAD4 SMARCA4 SMARCB1 SMARCD1 SMC1A SMC3 SMO SNCAIP SOCS1 SOX10 SOX17

Column: CUP-52-523-s001.pdf-0-TAF1
Genes (28): ELOC TBX3 TCF3 TCF7L2 TERT TET1 TET2 TFE3 TFRC TGFBR1 TGFBR2 TMEM127 TMPRSS2 TNFAIP3 TNFRSF14 TOP1 TOP2A TP53 TP63 TRAF2 TRAF7 TSC1 TSC2 TSHR U2AF1 VEGFA VHL VTCN1

Column: CUP-52-523-s001.pdf-1-BAP1
Genes (17): BARD1 BBC3 BCL10 BCL2 BCL2L1 BCL2L11 BCL2L2 BCL6 BCOR BCORL1 BCR BIRC3 BLM BMPR1A BRAF BRCA1 BRCA2

Column: CUP-52-523-s001.pdf-1-CEBPA
Genes (17): CENPA CHD2 CHD4 CHEK1 CHEK2 CIC CREBBP CRKL CRLF2 CSF1R CSF3R CSNK1A1 CTCF CTLA4 CTNNA1 CTNNB1 CUL3

Column: CUP-52-523-s001.pdf-1-ERBB3
Genes (17): AMER1 ERBB4 ERCC1 ERCC2 ERCC3 ERCC4 ERCC5 ERG ERRFI1 ESR1 ETS1 ETV1 ETV4 ETV5 ETV6 EWSR1 EZH2

Column: CUP-52-523-s001.pdf-1-FH
Genes (17): FLCN FLI1 FLT1 FLT3 FLT4 FOXA1 FOXL2 FOXO1 FOXP1 FRS2 FUBP1 FYN GABRA6 GATA1 GATA2 GATA3 GATA4

Column: CUP-52-523-s001.pdf-1-HIST2H3A
Genes (17): H3-4 H3C13 H3C14 HLA-A HLA-B HLA-C HNF1A HNRNPK HOXB13 HRAS HSD3B1 HSP90AA1 ICOSLG ID3 IDH1 IDH2 IFNGR1

Column: CUP-52-523-s001.pdf-1-KLHL6
Genes (17): KMT2B KMT2C KMT2D KRAS LAMP1 LATS1 LATS2 LMO1 LRP1B LYN LZTR1 MAGI2 MALT1 MAP2K1 MAP2K2 MAP2K4 MAP3K1

Column: CUP-52-523-s001.pdf-1-MYCL1
Genes (17): MYCN MYD88 MYOD1 NAB2 NBN NCOA3 NCOR1 NEGR1 NF1 NF2 NFE2L2 NFKBIA NKX2-1 NKX3-1 NOTCH1 NOTCH2 NOTCH3

Column: CUP-52-523-s001.pdf-1-PIK3C2B
Genes (17): PIK3C2G PIK3C3 PIK3CA PIK3CB PIK3CD PIK3CG PIK3R1 PIK3R2 PIK3R3 PIM1 PLCG2 PLK2 PMAIP1 PMS1 PMS2 PNRC1 POLD1

Column: CUP-52-523-s001.pdf-1-RANBP2
Genes (17): COP1 RARA RASA1 RB1 RBM10 RECQL4 REL RET RHEB RHOA RICTOR RIT1 RNF43 ROS1 RPS6KA4 RPS6KB1 RPS6KB2

Column: CUP-52-523-s001.pdf-1-SOX2
Genes (17): SOX9 SPEN SPOP SPTA1 SRC SRSF2 STAG1 STAG2 STAT3 STAT4 STAT5A STAT5B STK11 STK40 SUFU SUZ12 SYK

Column: CUP-52-523-s001.pdf-1-WISP3
Genes (12): WT1 XIAP XPO1 XRCC2 YAP1 YES1 ZBTB2 ZBTB7A ZFHX3 ZNF217 ZNF703 ZRSR2

Column: CUP-52-523-s001.pdf-2-ABI1
Genes (29): ABL1 ABL2 ACACA ACE ACER1 ACKR3 ACSL6 ADD3 ADGRG7 AFDN AFF1 AFF3 AFF4 AGBL4 AGR3 AHI1 AHRR AKT3 ALK ANKRD28 AR ARHGAP20 ARHGAP26 ARHGEF2 ARNT ASPSCR1 ASTN2 ATF1 ATIC

Column: CUP-52-523-s001.pdf-2-BCL11B
Genes (29): BCOR BCR BDNF BEND2 BICC1 BIRC3 BIRC6 BRAF BRAP BRCA1 BRCA2 BRD1 BRD3 BRD4 BRWD3 BTBD1 BTBD18 BTG1 C2CD2L CAMTA1 CAPRIN1 CAPZA2 CARS1 CASP7 CBFA2T3 CBFB CBL CCAR2 CFAP68

Column: CUP-52-523-s001.pdf-2-CEBPB
Genes (29): CEBPD CEBPE CEP170B CEP43 CEP85L CHCHD3 CHD6 CHIC2 CHMP2B CHST11 CHTOP CIC CIITA CIP2A CLCN6 CLIP2 CLP1 CLTC CLTCL1 CMKLR1 CNBP CNOT2 CNTRL COG5 COL1A1 COL1A2 COL6A3 COX6C CPSF6

Column: CUP-52-523-s001.pdf-2-DDX10
Genes (29): DDX20 DEK DHH DLGAP1 DMRT1 DNAJB1 DPM1 DUSP22 DUX4 EBF1 EEFSEC EGFR EGR1 EGR2 EGR3 EGR4 EIF3E EIF3K EIF4A2 ELF4 ELK4 ELL ELN EML1 EML4 EP300 EP400 EPC1 EPOR

Column: CUP-52-523-s001.pdf-2-FCRL4
Genes (29): FEN1 FEV FGF8 FGFR1 FGFR1OP2 FGFR2 FGFR3 FGFR4 FHIT FIP1L1 FLI1 FLNA FLT1 FLT3 FLT3LG FNBP1 FOSB FOSL1 FOXO1 FOXO4 FOXP1 FOXR1 FOXR2 FRK FRYL FUS FXR1 GAS7 GATA1

Column: CUP-52-523-s001.pdf-2-HIP1
Genes (29): DRC9 HIPK1 HLF HMGA2 HNF1A HOXA10 HOXA11 HOXA13 HOXA9 HOXC11 HOXC13 HOXD11 HOXD13 HSP90AA1 ID4 IKZF1 IL2 IL21R IL3 INPP5D IRAG2 IRF2BP2 IRF4 IRS4 ITK JAK1 JAK2 JAZF1 JMJD1C

Column: CUP-52-523-s001.pdf-2-LCP1
Genes (29): LGR5 LHFPL6 LHX2 LHX4 LMBRD1 LMNA LMO1 LMO2 LNP1 LPP LPXN LRRC37B LTBP1 LYL1 MACF1 MACROD1 MAD1L1 MAF MAFB MALT1 MAML2 MAMLD1 MAP2 MAPRE1 MAST2 MBNL1 MBTD1 MEAF6 MECOM

Column: CUP-52-523-s001.pdf-2-MYBL1
Genes (29): MYC MYH11 MYH9 MYO18A MYO1F NAB2 NACC2 NAPA NBR1 NCOA1 NCOA2 NCOA3 NDE1 NF1 NFASC NFATC2 NFIB NGF NGFR NIN NIPBL NKX2-5 NONO NOS1AP NOTCH1 NOTCH2 NOTCH3 NPM1 NR4A3

Column: CUP-52-523-s001.pdf-2-OFD1
Genes (29): OGA OLIG2 OLR1 OMD P2RY8 PAPPA PATZ1 PAX3 PAX5 PAX7 PAX8 PBX1 PCDHGA1 PCM1 PDE4DIP PDGFB PDGFRA PDGFRB PER1 PHF1 PHF23 PICALM PIK3CA PIM1 PLAG1 PLPP3 PML POM121 POU2AF1

Column: CUP-52-523-s001.pdf-2-PTPRR
Genes (29): PTPRZ1 QKI RAB3IP RABEP1 RAD51B RAF1 RANBP2 RAP1GDS1 RARA RASGRF1 RBM15 RBM6 RCOR1 RCSD1 RELA RET RGL3 RHEBL1 RHOH RNF130 RNF213 ROS1 RPL22 RPN1 RPS6KB1 RREB1 RRM1 RSPO2 RSPO3

Column: CUP-52-523-s001.pdf-2-SH3GL1
Genes (29): SIK3 SLC34A2 SLC44A1 SLC45A3 SLCO1B3 SMAP1 SMARCA5 SMARCB1 SORBS2 SORT1 SP3 SPECC1 SPECC1L SPTBN1 SQSTM1 SRF SRGAP3 SRSF3 SS18 SS18L1 SSBP2 SSX1 SSX2 SSX4 ST6GAL1 ST7 STAT5B STAT6 STRN

Column: CUP-52-523-s001.pdf-2-TCL1A
Genes (29): TCTA TEAD1 TEAD2 TEAD3 TEAD4 TEC TENM1 TERT TET1 TET2 TFE3 TFG TFPT TFRC TGFBR3 THADA THRAP3 TIRAP TLX1 TLX3 TMPRSS2 TNFRSF17 TOP1 TOP2B TP53 TP53BP1 TP63 TPM3 TPM4

Column: CUP-52-523-s001.pdf-2-WSB1
Genes (23): WT1 WWTR1 XIAP YAP1 YTHDF2 YWHAE ZBTB16 ZC3H7A ZC3H7B ZFP64 ZFPM2 ZFTA ZFYVE19 ZMIZ1 ZMYM2 ZMYND11 ZNF207 ZNF384 ZNF444 ZNF521 ZNF585B ZNF687 ZSCAN23

Column: CUP-52-523-s001.pdf-3-ATP1B4
Genes (17): ATXN1 AUTS2 AXL BACH2 BAG4 BAIAP2L1 BAZ2A BCAN BCAS3 BCAS4 BCL10 BCL11A BCL2 BCL2L1 BCL3 BCL6 BCL9

Column: CUP-52-523-s001.pdf-3-CCDC6
Genes (17): CCDC28A CCDC88A CCDC88C CCNB1IP1 CCNB3 CCND1 CCND2 CCND3 CD74 CDH11 CDK4 CDK5RAP2 CDK6 CDKN2D CDX1 CDX2 CEBPA

Column: CUP-52-523-s001.pdf-3-CRADD
Genes (17): CREB1 CREB3L1 CREB3L2 CREBBP CRLF2 CRTC1 CSF1 CSF1R CTDSP2 CTNNA3 CTNNB1 CUX1 CXXC5 DAB2IP DACH1 DACH2 DDIT3

Column: CUP-52-523-s001.pdf-3-EPS15
Genes (17): ERBB2 ERBB3 ERC1 ERCC1 ERG ERLIN2 ESR1 ETS1 ETV1 ETV4 ETV5 ETV6 EWSR1 EZR FAM131B FCGR2B SIRAL1

Column: CUP-52-523-s001.pdf-3-GIGYF2
Genes (17): GIT2 GLI1 GNA11 GOPC GOSR1 GOT1 GPBP1L1 GPR34 GRHPR GRID1 GRM1 GTF2I H2AX H4C9 HAS2 HEY1 HHEX

Column: CUP-52-523-s001.pdf-3-JPX
Genes (17): KANK1 KAT6A KAT6B KCTD16 KCTD8 KDM5A KDR KIAA1549 KIF5B KIT KMT2A KNL1 KPNB1 KRAS KSR1 LASP1 LCK

Column: CUP-52-523-s001.pdf-3-MET
Genes (17): MKRN1 MLF1 MLLT1 MLLT10 MLLT11 MLLT3 MLLT6 MN1 MNX1 MRTFA MRTFB MSH2 MSI2 MSN MUC1 MUTYH MYB

Column: CUP-52-523-s001.pdf-3-NR6A1
Genes (17): NRG1 NSD1 NSD2 NSD3 NT5C2 NTF3 NTF4 NTRK1 NTRK2 NTRK3 NUMA1 NUP107 NUP214 NUP98 NUTM1 NUTM2A NUTM2B

Column: CUP-52-523-s001.pdf-3-POU5F1
Genes (17): PPARG PPARGC1A PPFIBP1 PPP1CB PPP2R1B PRCC PRDM10 PRDM16 PRKACA PRKAR1A PRKAR2A PRKG2 PRRX2 PSIP1 PSMD2 PSPH PTPRK

Column: CUP-52-523-s001.pdf-3-RTEL1
Genes (17): RUNX1 RUNX1T1 SARNP SART3 SASH1 SEC31A SEPTIN14 SEPTIN2 SEPTIN5 SEPTIN6 SEPTIN9 SERPINE1 SERPINF1 SET SETBP1 SFPQ SH3D19

Column: CUP-52-523-s001.pdf-3-SUGP2
Genes (17): SUZ12 SYK SYNDIG1L TACC1 TACC2 TACC3 TAF15 TAFA2 TAL1 TAL2 TAOK1 TBC1D2 TBL1XR1 TBX15 TCF12 TCF3 TCF7L2

Column: CUP-52-523-s001.pdf-3-TPR
Genes (17): TRHDE TRIM24 TRIP11 TRPS1 TTYH1 USP16 USP42 USP6 UST VGLL2 VGLL3 VTI1A VWC2 WASF2 WDFY2 WDR18 WDR70
